Source: Rummagene, which extracts columns of genes from supplementary tables. Genes are given as human symbols even where the study used another organism, and not in the table's order.

Genes (864): GZMK, SYNDIG1, HIPK2, LRRC15, GPAM, THBS3, GLDC, NXPH4, ADAMTS6, GNAZ, RNF157, ZBTB16, FKBP10, CD55, TRARG1, CDKN1C, MEST, ABCA6, COL9A1, COL18A1, NXN, PTTG1, GUCY1B1, PDXK, PCDH20, GOLM1, EDNRA, GRP, BMP5, FREM1, CBFA2T3, PRICKLE2, GXYLT2, NUSAP1, CCL18, BCL2, IGDCC4, FAXDC2, HID1, FNDC1, PLCXD3, ITIH5, EGR1, LOXL4, SFRP1, PYCR1, MMP23B, THBS4, CP, S100A5, HLF, HOMER2, FAM107A, ZWINT, KCNN4, CARD10, LURAP1L, TLCD3A, SIK2, S100A3, CRABP2, WNT1, TREM2, CPT1C, MARK1, ADAM12, SNX1, AKR1C1, CDKN3, C6orf141, RPL39L, MOGAT1, C14orf180, DLX4, OSTC, ZNF219, PKP2, PALM, CDH2, TRIM59, RCC1, DIO2, ZFP36, TBX21, PHLDA2, C3, DTX1, H1-1, TREM1, SEZ6L2, COL6A1, ASPN, WIF1, CEP55, IBSP, CXXC4, ESM1, CALB2, CKAP4, SMOX, KCNK2, A1BG, ADCY5, FAH, VCAN, TMED3, TSPYL2, IRS2, ZNF385C, RAD54L, PRKAR2B, PLAT, ZDHHC11, TUBB2B, TMEM200A, GINS2, INHBB, XG, TSTD1, CSRP2, AKR1C3, ITGA7, NTRK3, NR4A2, DLGAP5, LRRC8E, SLC19A3, COBLL1, CDT1, ACOT11, CCL8, ST8SIA1, PCDH9, SIGLEC1, EPS8L1, OLFML2B, GPNMB, LMO3, SNCG, CD24, ALDH4A1, CYS1, CCDC66, CDC45, TNFRSF12A, P2RY14, SLC29A4, ADIPOQ, TCEAL7, SLC24A3, P4HA2, PCK1, HES1, CCL3L3, TK1, BTNL9, RNFT2, NALF1, ZMAT1, CENPN, TMEM132E, TNFRSF11B, COL16A1, SLC1A5, FGF13, FOSB, FMO2, FZD10, CEBPA, LUM, C1orf54, THRSP, PNMA2, OMD, NPAS3, KLRD1, PRXL2A, PFKFB1, LGALS12, APOD, DEPP1, SSC5D, BAALC, OSBPL1A, CXCL2, KIF20A, KAZALD1, ADH1B, CKM, GZMH, ATP6V0D2, ESR2, P3H4, HEY1, COL3A1, ACTG2, PDGFRL, MAOA, GNG4, FASN, ATF3, BMAL2, PCLAF, P3H1, AKR1B10, NCF1, CFLAR, BICC1, PARD6B, KRT79, CHN1, MYO5C, AMY1C, PLIN4, SLC2A4, DMD, THBS2, KIF4A, PLIN5, CDCA2, CHRDL1, TLCD4, POSTN, ANGPTL4, FN1, TRIM50, CLDND2, PAX1, PTPRF, AGPAT2, JUN, SRPX, IL21R, INHBA, CCL14, MYO7A, CENPF, AKAP1, SULF1, LKAAEAR1, KLRF1, PRSS23, CLIC6, SAPCD2, COL7A1, PHLDA1, NMUR1, CTPS1, PDE8B, CD86, SPOCD1, BOK, HMCN1, CYP4X1, FCRL6, ANO3, JUND, CYP4B1, TGFB3, MT1H, NRBP2, MAOB, CSTA, HOGA1, LEPR, CTF1, CCN4, MGST1, OLFM4, ANGPT2, IER2, PRRX1, TIMP4, SLAMF9, SUSD5, ASPA, FAM149A, IGSF3, FLYWCH1, SEC24D, RPA4, PLCD4, IRX6, VXN, LVRN, LDHD, H2AC17, CAVIN2, CD44, EYA1, GABRE, NQO1, ADRB2, MAD2L1, SNN, CRLF1, CAMK2N2, ADH1A, DMP1, ALPL, OXTR, TCF15, DMTN, STEAP2, IL1B, MND1, TPBG, CD300LG, MMP2, RBP7, LYVE1, SHANK3, PLXNA4, ADHFE1, CPZ, CCL3, VPS18, CELF2, RSPO4, INMT, SPC24, HTRA1, EBI3, PTGDS, LILRB5, ABCD2, BAMBI, MXRA5, JCHAIN, TMEM236, HDC, CXorf65, PLEKHG5, SYN2, GRB14, SLC26A4, MAGED4B, GZMB, PPP1R14C, MYBPC2, AR, OGN, TIMP1, BTG2, RAPGEF3, ALX4, ENTPD3, SMARCA4, LIPE, SYTL2, C2CD2, GPSM2, ABCC6, KRTAP5-10, CDCA3, CERCAM, CES1, ASPM, SAMD12, C1QTNF5, ADRB1, BEND6, GPX7, CCL2, F11R, SHMT1, FADS3, TMEM132A, HSPB7, COL5A1, CAT, LAIR1, KIAA1549, RGS6, GPD1, NSG1, NFKBIZ, FGF23, MYOM1, COL12A1, MSMP, CAV2, SLIT3, PRR7, GCOM1, SH3BP5, CYP4F12, CRABP1, CA4, KDELR2, B3GALT2, DIAPH3, RAD51, NTRK2, WNT5A, DGAT2, TGFBI, PPP1R14A, PDIA5, BHMT2, ANXA3, KL, CHRDL2, BFSP1, OLFML2A, GLT8D2, PALMD, AKT2, PDZRN4, RSPO3, ACACB, TARP, EPB41L4B, COL22A1, TMEM217, MME, ANGPT1, NR2F1, MAPK6, PIK3CD, NUF2, CTHRC1, SERPINE2, ALDH1L2, ANO5, GHR, HEPACAM, ABLIM3, NDC80, CPAMD8, CD69, PCOLCE, ATP1A2, TNFRSF17, MMD, PLAUR, CRTAM, CPXM1, DEF8, P4HA1, ECM1, PDE3B, NPR3, PCDH7, HJURP, TPM4, PHACTR1, TGM6, ACADL, LAMP5, LIMS2, PRRX2, TMEM132C, CNTN2, DGAT1, SLC10A1, PTPRZ1, S100A4, FADS2, RDH5, PNPLA7, ADH1C, KCNB1, GAB2, FRMD6, PPIC, JPH4, FCRL5, CDCA5, TMEM158, ALDH1L1, DOK5, OPN3, TJP2, TPSAB1, CFAP91, SMPD3, MEPE, HMMR, CCDC88B, CHST6, NRXN3, MLLT11, TC2N, DOCK8, EVA1A, CPA1, FAT1, GALNT5, SLFN13, PPARG, ANKRD18A, HOXA3, AQP7, MLXIPL, CREB3L1, EPHX1, IGLL5, KLB, MELK, ASPNAT, ADRA2A, FABP4, EEPD1, TNS1, SCARA5, GKAP1, OR52I2, BMP1, ATP8B4, SORL1, CAPN6, LCTL, SPOCK1, LOX, SEMA3G, PLAC8, TRIM46, ZDHHC8, SV2B, GABRA2, LRRC2, MRAP, MT1G, TPPP, VWF, MYO3A, TUBB3, TTC39C, TPSD1, PLEKHA6, NMNAT3, DNAH14, ALPK3, AMPD1, SCML4, PTGFRN, MESP1, SPTY2D1, RBP4, ITGA11, CCNB2, S100A8, ABCA8, TXNIP, MMP14, ADGRG6, GJA1, VIPR1, APOB, CBX7, SLITRK6, CAP2, SGMS2, MTURN, MYH7B, DUSP1, LYPD1, RAB23, NR3C2, PIK3R5, NPR1, RORC, UBE2C, RNF182, HTRA3, SLC8A3, SLC13A5, H1-5, FZD4, WFS1, OR10G2, PTGER3, EMX2, SERPINH1, TWIST2, PROM2, HSD11B1, SHISA6, CNTFR, GOLGA6L6, SPON1, MFAP4, IRF4, SERPINA11, MAPT, CFD, FRZB, TSPO2, SEMA3D, COL6A3, FKBP7, ASPHD1, MAST4, THY1, SLC1A1, CD247, SGIP1, PRSS57, MAPK10, NOTCH1, ARHGAP20, MMRN1, PPP1R9A, MEX3A, FOS, NDRG2, CGREF1, CH25H, HK2, TMOD1, SP6, PAPSS2, MYO16, IGLL1, JUNB, TRIB1, TMEM255A, IFITM5, AOC2, CD36, SLC7A10, FTO, DNASE1L3, GPR146, PPP6R1, IL11, CDK1, DIRAS1, SQLE, GNAO1, ATP9A, AIFM2, CCDC102B, SYTL3, COX6A2, CX3CR1, TNF, PHLDA3, CIDEA, PBK, BZW2, BASP1, NRG2, HHIPL1, POU2AF1, ALDH2, AK5, AMTN, ACVR1C, HCAR1, BMP7, CPA3, C1orf21, C6, TYMS, ACO1, TNFRSF25, UHRF1, TMEM45A, LRIG1, SH3BGRL2, PKD1L2, PPEF1, HOOK2, ANGPTL1, FOXP2, PGM5, MMP11, CENPM, BBOX1, MEI1, PRSS35, COL24A1, COL1A2, CST7, PRRT4, PATL2, TMC8, PENK, VENTX, UCN2, REEP1, FIGN, STXBP6, KCNK1, KCNIP4, LRRC17, AEBP1, MSX1, DCN, RAB15, MS4A2, KBTBD13, CILP2, SPEN, MAL2, COPZ2, SORBS1, SLC14A1, GALNT15, HMBOX1, LIN7A, AKR1C4, SLC17A9, TNNT3, HCAR3, CDHR2, DHRS3, APBB1IP, RHEX, PANX3, REP15, SSH2, TSPAN8, GPIHBP1, CIDEC, PRDM16, NID2, RBPMS, SYNM, C1QTNF6, SLITRK4, LTF, CLSTN2, MATN3, CRHBP, DLEC1, NREP, GPR88, RETSAT, EGR2, CRYAB, PTGFR, ADAMTSL2, ADORA2B, RARRES2, GYG2, RASD1, SOST, ABCA5, EPB41L1, FMO3, DKK3, TNMD, LZTS1, RHBDL2, KNL1, NIPSNAP3B, ELMOD3, GALNT1, PECR, NMB, TNFSF11, GALNT14, PNPLA2, TPST1, ADIRF, FGD4, NAMPT, TAFA5, DAPL1, AKNA, XPNPEP2, GPD1L, SMOC2, EDIL3, PHACTR3, CCDC69, SLC6A16, ATP10A, PPP1R1A, PARD6G, EFNB3, TFF3, COL5A2, ACSL1, FCRL3, TNFAIP6, COL2A1, H3C15, NKD2, P2RY13, G0S2, CD276, PISD, ACSM5, WNT10B, ADAMTS14, ACHE, GPT2, TACC1, PLAU, MMP13, MFAP2, LDB2, TMSB15A, PNMA6A, PLD6, GPX3, WASF3, PHOSPHO1, C2CD4B, SHROOM3, COXFA4L3, LPL, KDELR3, IL4R, ITGAL, GPX8, SMCO2, TEDC2, VNN1, MZB1, PLIN1, NPY1R, CYP27C1, FAP, NCAM1, AOC3, SLC20A2, RERGL, TTLL9, WFDC1, PLEK2, KCNMA1, GDF11, H2AC13, ABCB1, UBE2T, B3GAT1, CYP4A11, ITGB1BP1, TUSC3, FRMPD4, MGLL, AKAP12, NKG7, GNLY, SHISAL2B, MYO15B, CYP4Z1, RAB29, SLC16A3, POGLUT2, TMEM119, CCL4, ESYT1, LEP, H3C2, COMP, MS4A4E, S1PR3, SULT1A2, MTARC1, BIRC5, TM7SF2, KLHL30, DAPK2, F12, PYGL, PM20D1, ISG15, BEND7
Column: ar4380-S4.xlsx-Additional_File_4-Unnamed_6
Caption: expressed genes with ≥2 fold-changes between OA MT and OA LT regions were identified; **4**  Additional file 4Presents a list of differentially expressed genes  Click here for file

Genes (85): KCNK2, SLC19A3, ADAMTSL2, CHRDL2, KRT79, TRARG1, FOS, PCK1, TXNIP, ZFP36, LMO3, CCL2, KLB, BMP1, TUBB3, S100A3, ADIPOQ, CCN4, CILP2, TNFSF11, ECM1, APOB, MMP11, ANGPTL4, OGN, JUN, DIO2, BMP5, NPR3, OMD, WNT1, COL1A2, COL16A1, JUNB, APOD, CRLF1, SPON1, RSPO3, COL5A1, CXCL2, COL3A1, COL6A3, COL7A1, PTGER3, MMP2, FZD4, CCL8, LOX, DKK3, TGFBI, PLIN1, OLFM4, CD86, FNDC1, SERPINE2, LEP, ADAMTS14, CYP4B1, SOST, BMP7, PDE3B, LIPE, PLIN4, COMP, IL1B, TNF, PANX3, IL11, LRRC2, COL5A2, FOSB, POSTN, NTRK3, PPEF1, FRZB, COL2A1, FAP, COL9A1, FN1, ASPN, COL6A1, THBS4, ADH1A, MMD, CTHRC1
Column: ar4380-S5.xlsx-Additional_File_5-Additional_File_5_Gene_validation_by_qRT-PCR
Caption: was compared with the mean expression pattern of MT regions. By qRT-PCR, 77 of 8**5**  Additional file 5Presents gene validation by qRT-PCR  Click here for file

Paper: PMC3979015
